Paper: PMC8021539
Source: Rummagene, which extracts columns of genes from supplementary tables. Genes are given as human symbols even where the study used another organism, and not in the table's order.

Column: CTM2-11-e354-s001.xlsx-s-table_1_tab_a-Unnamed_1
Caption: related to biological effect and ADME pathways of docetaxel according to literature review (Table **S1**)  Table S1  Click here for additional data file
Genes (66): RUFY2, TOMM40L, IGF2, IL1A, TPMT, PRR13, TUBB2A, MAP4, GSTA5, BCL2, GCLC, PRDX4, CSF3, ALOX15B, MAP3K1, PPP1CB, DNMBP, XPC, CYP1B1, APOA2, CYP24A1, MAPT, APEX1, CXCL8, NR1I3, TNFAIP2, STMN1, CYP2C8, ABCG2, PICK1, MAP2, CDC25C, IL1R2, EPHX1, EPHA5, ABCC2, SLCO1B3, GSTA3, CYP3A5, GSS, GPX5, GSK3B, NR1I2, RUNDC3B, RAF1, GSTA4, TGFBR3, TUBB1, MYH7B, CYP3A4, IRX2, ABCB1, PTK2B, TXNRD2, EPHA6, CSDE1, CFAP91, IGF1, MAPK7, ACSS2, TGFBR2, TUBB3, PPP1R9A, ABCC1, EGF, MARK3
